Source: Rummagene, which extracts columns of genes from supplementary tables. Genes are given as human symbols even where the study used another organism, and not in the table's order.

Genes (6): PTGS2, IL13, IL5, GAPDH, IL4, IL10
Column: NIHMS1585846-supplement-1.docx-1-Gene
Caption: all subjects. Characteristics of the AML samples used in this study was summarized in **Table S1**

Paper: PMC7606225
